Paper: PMC12347249
Gene lists read by software from the paper's tables and supplementary files (Rummagene). Names were converted to human gene symbols, whatever the organism studied; row order is not kept.

Column: ijms-26-07347.nxml-Table_1-Gene_Name
Genes (11): PPP1R14B, PPP1R14A, LIMK2, MIMS1, PSKH1, TIGAR, PPP1R14D, PPP1R14C, BACE2, LIPK, PM20D2
